Paper: PMC12511636
Source: Rummagene, which extracts columns of genes from supplementary tables. Genes are given as human symbols even where the study used another organism, and not in the table's order.

Column: 42003_2025_8845_MOESM1_ESM.pdf-5-Gene_Name4
Genes (21): ACKR1, BRS3, CCL3, CMTM5, CYYR1, FABP1, FABP4, GALNT15, HLA-G, HMGB3, LGI1, MS4A1, P2RX1, PHGR1, PI16, PLA2G2A, PLIN1, RPS16, SDS, TNNT3, TTR

Column: 42003_2025_8845_MOESM1_ESM.pdf-6-ENSG00000164587
Genes (14): CXCL5, EVC2, GNAS, HLA-DRB5, IL4, IL6, LRRC53, MS4A6A, RPL18A, RPL34, RPS2, SPINK4, STBD1, TNFRSF10A

Column: 42003_2025_8845_MOESM1_ESM.pdf-6-RPS14
Genes (18): CXCL5, EVC2, GNAS, HLA-DRB5, IER3, IL4, IL6, LRRC53, MS4A6A, OCA2, RPL18A, RPL34, RPS18, RPS2, SCT, SPINK4, STBD1, TNFRSF10A
